Source: Rummagene, which extracts columns of genes from supplementary tables. Genes are given as human symbols even where the study used another organism, and not in the table's order.

Genes (53): ABCG8, ACTA2, ADCY5, ADRB2, ANK3, ATP2B1, CACNA1C, CCDC88C, CDKAL1, CDKN2B, CELF1, CFTR, CMIP, COL4A1, DCLK1, DRD2, ESR1, FGFR2, FTO, GLI2, GSDMB, HBB, HLA-DQA1, HLA-DRB1, HMGA2, IL23R, IRX4, ITGA1, KCNJ11, KCNJ15, KCNQ1, LRP1B, MC4R, MMP9, NAT2, NISCH, NLRP3, PCSK9, PPARGC1A, PRKCQ, PSMC3, RORC, SCN5A, SH2B3, SLC22A4, SLC45A2, SLC4A7, SPTLC3, STK11, TMEM18, TXNIP, TYR, ZNF804A
Column: tvst-13-8-14_s001.xlsx-SNP_Association_Data_with_Indiv-Gene

Paper: PMC11316449
